Gene lists read by software from the paper's tables and supplementary files (Rummagene). Names were converted to human gene symbols, whatever the organism studied; row order is not kept.

Genes (10): FCGR2A GPR35 HELZ2 IL17REL IL23R INAVA PGAP3 RADIL SLC29A4 TNFSF15
Column: Supplementary_Data.pdf-2-Nearest_Gene

Paper: PMC12290388
